Source: Rummagene, which extracts columns of genes from supplementary tables. Genes are given as human symbols even where the study used another organism, and not in the table's order.

Genes (78): ABL1 AKT1 AKT2 AKT3 APC ARID1A ARID1B ARID2 ATM ATRX AURKA AURKB BCL2 BRAF BRCA1 BRCA2 CDH1 CDK4 CDK6 CDKN2A CSF1R DDR2 EGFR EPHB4 ERBB2 ERBB3 ERBB4 EWSR1 EZH2 FBXW7 FGFR1 FGFR2 FGFR3 FLT3 GNA11 GNAQ GNAS HNF1A HRAS IDH1 IDH2 IGF1R ITK JAK1 JAK2 JAK3 KDR KIT KRAS MDM2 MET MLH1 MPL MTOR NF1 NOTCH1 NPM1 NRAS NTRK1 PDGFRA PDGFRB PIK3CA PIK3R1 PTCH1 PTCH2 PTEN PTPN11 RB1 SMAD4 SMARCB1 SMO SRC STK11 SYK TMPRSS2 TOP1 TP53 VHL
Column: Data_Sheet_1.docx-0-SNVs_INDELs_CNVs
Caption: gene for detection of single-nucleotide variants (SNVs), insertions/deletions (INDELs), and copy number variants (CNVs) (**Supplementary Data Sheet 1**)  Click here for additional data file

Genes (9): ATRX BRCA1 CDKN2A FBXW7 GNAS IDH1 KRAS NOTCH1 TP53
Column: Data_Sheet_2.docx-0-Supplementary_Table_S2_Comparison_of_next_gene_sequencing_analysis_using_SureSelect_panel_in_the_sequential_specimens_of_the_first_case
Caption: additional 78 genes. The mutations detected by NGS are summarized in Figure 2 and **Supplementary Data Sheet 2**  Click here for additional data file

Paper: PMC6719522
